Source: Rummagene, which extracts columns of genes from supplementary tables. Genes are given as human symbols even where the study used another organism, and not in the table's order.

Genes (15): CDKN2A CTNNB1 EGFR ERBB2 FGFR1 FGFR2 KRAS MAP2K1 MYC NFE2L2 NRAS PIK3CA PTEN STK11 TP53
Column: Table_1.docx-0-Gene
Caption: Click here for additional data file

Paper: PMC9000093
